Gene lists read by software from the paper's tables and supplementary files (Rummagene). Names were converted to human gene symbols, whatever the organism studied; row order is not kept.

Genes (40): TM9SF3, PPME1, RPS12, COLGALT1, COX6C, P4HA1, STOML2, FBLN1, RBM47, EIF6, ADH5, GSTO1, SYAP1, ALDH1A1, SFN, SSBP1, GSTM2, EIF3D, LRRFIP1, LDHA, ACAA1, ACTR3, LAMC2, CLU, CORO1C, DDAH2, ANXA11, A2M, VASP, ACSL4, JPT1, KIF5B, GAA, S100A11, GCN1, CRIP1, KTN1, TAPBP, HK1, RPS21
Column: MOL2-17-59.nxml--Gene_symbol
Caption: compared to TN patients. The median OS for NAT and TN was 13.8 and 31.**2**  List of differentially expressed proteins that correlate with overall survival. Information related to biological processes was obtained from the UniProt and GeneCards web platforms. Data are presented for proteins with correlation coefficient (r) values > 0.4 or < −0.4 in both the TN and NAT groupTreatment‐naïve (TN)COX6COLFML1, OLFML3FBLN1ACSL4LAMC2A2MCAV1; CAV3SFNLRRFIP1Neoadjuvantly treated (NAT)TM9SF3RBM47ADH5GAAGSTM2PPME1CLUDDAH2KTN1ALDH1A1GSTO1KIF5BSTOML2SYAP1ANXA11ACTR3LDHASSBP1EIF6TAPBPEIF3DHN1RPS12RPS21S100A11HK1GCN1L1VASPCOLGALT1CRIP1ACAA1P4HA1CORO1C

Paper: PMC9812839
